Paper: PMC5929167
Gene lists read by software from the paper's tables and supplementary files (Rummagene). Names were converted to human gene symbols, whatever the organism studied; row order is not kept.

Column: v1.xml-Table_2-Transgene
Genes (13): GAA, GAN, GDNF, GAD1, MT-ND4, NGF, TPP1, ARSA, DDC, WAS, ASPA, MBP, ABCD1
